Paper: PMC13553305
Source: Rummagene, which extracts columns of genes from supplementary tables. Genes are given as human symbols even where the study used another organism, and not in the table's order.

Column: 41588_2026_2692_MOESM4_ESM.xlsx-Supplementary_Table_9-Unnamed_1
Genes (19): PIK3CA, SOX9, ARID1A, AMER1, SMAD3, ACVR2A, FBXW7, PDP2, SMAD4, BRAF, KRAS, ZFP36L2, APC, TCF7L2, MCC, NRAS, TP53, ERICH6, NPIPB15

Column: 41588_2026_2692_MOESM4_ESM.xlsx-Supplementary_Table_10-Unnamed_1
Genes (14): TGFBR2, RPL22, PTEN, KRAS, SETD1B, APC, UBR5, BRAF, RNF43, TCF7L2, NCOR2, JAK2, ACVR2A, B2M

Column: 41588_2026_2692_MOESM4_ESM.xlsx-Supplementary_Table_18-Unnamed_3
Genes (5): TP53, APC, SOX9, FBXW7, BRAF
